Gene lists read by software from the paper's tables and supplementary files (Rummagene). Names were converted to human gene symbols, whatever the organism studied; row order is not kept.

Genes (24): ARHGAP5, BCAR1, BRAF, COL4A2, COL6A1, COL6A5, COMP, DIAPH1, FLNA, FLNB, FLNC, FN1, ITGAV, ITGB7, LAMA3, LAMA5, LAMB1, MYLK, PAK1, PARVA, PIP5K1B, SHC3, THBS3, THBS4
Column: ddad113.nxml-Table_1-Putative_ZAKβ_substrates_from_phospho-proteomics_logo

Genes (35): AKT3, CAV1, CAV2, CAV3, COL1A1, COL4A1, COL4A2, COL6A6, COMP, EGF, FLNB, FLT1, FN1, IGF1, ITGA3, ITGA6, ITGA7, ITGA9, ITGB1, KDR, LAMA5, LAMB1, LAMC2, MYL10, MYL11, MYL2, MYL9, MYLK, MYLK3, PDGFRB, SHC2, THBS4, TNC, VEGFA, VTN
Column: ddad113.nxml-Table_1-Mouse_soleus_DEGs_RNAseq_data_a

Genes (10): FLNC, FN1, ITGA9, LAMC2, MYL12A, THBS2, THBS3, THBS4, TNC, TNXB
Column: ddad113.nxml-Table_1-Mouse_TA_DEGS_RNAseq_data_a

Genes (14): COL1A1, COL1A2, COMP, FLNC, HGF, IGF1, ITGA3, ITGA9, ITGB6, ITGB8, MYLK4, THBS2, THBS4, TNC
Column: ddad113.nxml-Table_1-Skeletal_muscle_DEGs_patient_RNAseq_data_b

Paper: PMC10789240
